Paper: PMC5104390
Gene lists read by software from the paper's tables and supplementary files (Rummagene). Names were converted to human gene symbols, whatever the organism studied; row order is not kept.

Column: pone.0166372.s002.xlsx-S1_Table-Protein
Caption: Most frequent (top 10) neoepitopes along with their immunological potential are shown in the **S1 Table**  The top ten most frequent neopeptides for each tissue.For all the tissue of origin, most frequent neoepitopes were investigated and predicted for immune induction potential.(XLSX)  Click here for additional data file
Genes (6): ADGRG4 AKAP12 NR1H2 RECQL4 PRKDC MAP3K1

Column: pone.0166372.s007.xlsx-Table_S6-Unnamed_0; pone.0166372.s006.xlsx-Table_S5-Unnamed_0; pone.0166372.s005.xlsx-Table_S4-Unnamed_0; pone.0166372.s008.xlsx-Table_S7-Unnamed_0; pone.0166372.s009.xlsx-Table_S8-Unnamed_0; and 1 more
Caption: ProPred1 from RECQL4 and PRKDC, which were present in more than 600 cell lines (**S6 Table**)  The number of cell lines having positive HLA I binders (nHLAPred) in different range for example PDE4DIP has 342 unique cell lines having total 7 or more unique HLA I binders.The yellow cells present the number of neo-epitopes (HLA I).(XLSX)  Click here for additional data file
Genes (60): ABL1 CBL MYLK ADGRG4 MAML2 PDE4DIP FGFR2 AAK1 CDH1 FGFR3 GATA1 JAK2 ALK NRAS KIT NF2 CTNNB1 PTEN MSH3 PIK3C2G ATM RB1 TSHR TNRC6B NR1H2 BRAF TNFAIP3 PIK3CA NF1 VHL CTBP2 FLT3 SMAD4 MEN1 NCOA3 MSH2 EGFR FBXW7 ERBB2 AKAP9 PRKDC AKAP12 MSH6 MLH1 KAT6B MAP3K4 PDGFRA TP53 FMN2 MET MAP3K1 HSP90B1 CARD10 RECQL4 KMT2C TTBK1 CREB3L2 RET ALPK2 CHD1

Column: pone.0166372.s004.xlsx-Table_S3-Protein
Caption: promiscuous epitopes that have the ability to induce all arms of the immune system (**S3 Table**)  List of promiscuous neoepitopes with immunological potential in the form of CTL epitope, MHC binders, number of alleles, and B cell epitope.(XLSX)  Click here for additional data file
Genes (25): RET RECQL4 PIK3C2G FMN2 AKAP9 ADGRG4 TP53 MAP3K1 MSH6 MET TNRC6B CBL NRAS FLT3 KAT6B KIT ERBB2 RB1 SMAD4 ATM PTEN FGFR2 NF2 KMT2C PRKDC
